Paper: PMC13639199
Gene lists read by software from the paper's tables and supplementary files (Rummagene). Names were converted to human gene symbols, whatever the organism studied; row order is not kept.

Column: PAN-36-1331-s003.docx-0-Supplemental_Table_1_The_list_of_ASC_patient_eligibility_criteria
Genes (10): C9, PLAC8, C4A, C2, C3, C6, C7, C5, C12orf57, SUPT20H
